Paper: PMC12848126
Source: Rummagene, which extracts columns of genes from supplementary tables. Genes are given as human symbols even where the study used another organism, and not in the table's order.

Column: 41467_2025_67665_MOESM4_ESM.xlsx-Supplementary_Fig_4e-relative_gene_expression_from_human_data
Genes (5): GATA3, RORC, IL4, IL17A, IL22
